Paper: PMC8855560
Gene lists read by software from the paper's tables and supplementary files (Rummagene). Names were converted to human gene symbols, whatever the organism studied; row order is not kept.

Column: 12920_2022_Article_1174.nxml--X_1
Caption: The information on the liquid association analysis of such triplets is reported in Table **1**  The liquid association analysis information of the seven triplets that the regulatory relationships of them were traced in gene regulatory networkFHL5NSUN6GUCY1A3SVEP1SLC9A9
Genes (5): FHL5 GUCY1A1 NSUN6 SLC9A9 SVEP1
